Gene lists read by software from the paper's tables and supplementary files (Rummagene). Names were converted to human gene symbols, whatever the organism studied; row order is not kept.

Genes (8): CYP2E1, IL10, TLR4, NFE2L2, HMOX1, LIPE, IL6, FAS
Column: MI2021-6636152.nxml--Name_of_the_gene
Caption: quantify the mRNA expression levels for all genes under analysis in the Agilent Strategene Mx**3**  The list of Rattus norvegicus primers used for quantification of mRNA expression levels in qRT-PCR18SCYP2E1TLR-4TNF-αIL-6HO-1Nrf-2PPAR-γHSLAMPKSREBP-1cACCFASIL-10

Paper: PMC8064785
